Paper: PMC5207463
Gene lists read by software from the paper's tables and supplementary files (Rummagene). Names were converted to human gene symbols, whatever the organism studied; row order is not kept.

Column: bt-25-057.nxml--7TMR
Caption: genes, with a further 8 orphan 7TMRs in 6 families with no known ligands (**Table 1**)  Rhodopsin-like and Secretin-like 7TMR and their cognate neuropeptide gene familiesPre-2R progenitorsCCKARNPFFHCRTTAC1PROK1UnknownPRLH1NPY/2*QRFPGALR1ASPXKISS1URP/2*PMCH1SST1/3/4*NPWPENKPOMC*NMBREDN1NMUR1GHSNTSTRH1/2*GnRHR1ANPSOXT/2*AVPCRHR1CALCA/B*ADM 1/2PTH1GCGGHRH
Genes (48): FERMT1 GPR39 MC1R NPY1R AVP TAC4 CALCR VIP EDN2 UCN PTHLH NTSR1 PDYN GPR37 GIP SCT ADM2 UTS2 NMS HCRTR1 NPSR1 GHSR NPB MCHR1 NPBWR1 EDNRA OXTR SSTR5 GLP2R PTH1R OPRD1 GALP GPR150 PTH2 EDN3 UCN2 GPR139 NMB NPVF TAC3 MLN IAPP SSTR1 GALR1 PROK2 TACR1 UCN3 NPFFR1

Column: bt-25-057.nxml--Neuropeptide
Genes (20): CRHR1 GCG SPX KISS1 TAC1 PENK POMC GHRH NPW NMBR NTS HCRT EDN1 NPS AVP QRFP PROK1 NMUR1 NPFF CCKAR
